Paper: PMC6301777 (part 2 of 4)
Source: Rummagene, which extracts columns of genes from supplementary tables. Genes are given as human symbols even where the study used another organism, and not in the table's order.

Column: pone.0208915.s005.xlsx-lists_to_table-Neutrophil; pone.0208915.s004.xlsx-lists_to_table-Neutrophil
Caption: plausible candidates for the estimation of cell-subtype methylation estimation in EWAS (see S4 and **S5**)  Complete Gene lists for robust panels.(XLSX)  Click here for additional data file
Genes (1186): AACS AADACL3 ABCA2 ABCA3 ABCC1 ABCC2 ABCD4 ABCG1 ABHD3 ACACA ACAD11 ACAD8 ACKR5 ACSL1 ACTRT2 ADAM19 ADAM30 ADAMTS4 ADAR ADCY10 ADCY3 ADD1 ADGRA2 ADGRG3 ADPGK ADPRS ADRM1 AFAP1 AFF3 AGBL2 AGL AGPAT2 AGPAT4 AGTPBP1 AGTR1 AHCY AIRIM AK5 ALDH1A3 ALDH4A1 ALK ALOX5 ALPK3 ALX3 AMACR AMBRA1 AMIGO1 AMOTL1 AMPD3 ANGEL2 ANKAR ANKFY1 ANKIB1 ANKLE2 ANKMY1 ANKRD11 ANKRD12 ANKRD33B ANKS1A ANKS3 ANO2 ANO7 ANP32A ANTXR1 ANXA6 AP2A2 AP2M1 AP3D1 AP3M2 AP3S1 AP4S1 APC APEX1 APLP1 APOBEC4 APP ARFIP1 ARG1 ARHGAP15 ARHGAP24 ARHGAP26 ARHGAP31 ARHGEF10 ARID1A ARL2 ARL8B ARMC2 ARRB2 ARSL ASAP2 ASB1 ASB14 ASB2 ASB6 ASB7 ASPRV1 ATAT1 ATF3 ATG7 ATN1 ATOH7 ATP6AP2 ATP8B4 ATXN7L1 AXDND1 AXIN1 AZU1 B3GAT1 B3GNT5 B4GALT2 B4GALT5 BACE1 BAHCC1 BAIAP2 BAZ1B BBS9 BCAR3 BCL10 BCL11A BCL2L15 BCORL1 BDH1 BICRA BLCAP BMP1 BMX BPIFA1 BRD1 BRD3 BRF1 BTRC C10orf105 C10orf95 C11orf16 C11orf42 C12orf60 C12orf71 C1orf216 C4orf46 C6orf136 CA8 CAB39L CACHD1 CACNA1C CACNG2 CALD1 CALML4 CAMKK2 CAMSAP2 CAMSAP3 CAMTA1 CANT1 CAP2 CAPN1 CAPN10 CAPN3 CAPN5 CARMIL2 CASP10 CAST CBFA2T2 CBS CBX4 CCDC137 CCDC185 CCDC30 CCDC40 CCDC69 CCDC88B CCDC92 CCNB1IP1 CCNI CCNY CD177 CD52 CDC42 CDC42BPB CDCA7L CDH1 CDH15 CDH23 CDHR1 CDKAL1 CDKN2AIP CDO1 CDYL CEACAM3 CEACAM6 CELF3 CENPP CEP350 CFAP20 CFAP298 CFAP418 CFAP61 CFDP1 CHCHD3 CHCHD5 CHD3 CHD5 CHI3L1 CHIC2 CHIT1 CHLSN CHN2 CHRM2 CHST11 CHST12 CHST15 CHST3 CIITA CILP2 CLASP1 CLDND1 CLEC16A CLEC2L CLEC4A CLEC7A CLEC9A CLIC1 CLIP2 CLPB CLSTN3 CLXN CMIP CMTM7 CMTR1 CNDP1 COG1 COG8 COL17A1 COL23A1 COMT COPRS COQ8A COX19 CPA6 CPEB2 CPEB4 CPM CPNE2 CPNE6 CPSF3 CPT1A CPVL CREM CRIM1 CRNKL1 CRY2 CSF3 CSF3R CSGALNACT1 CSNK1D CSNK1E CSNK2A1 CSNK2A2 CTBP1 CTBP2 CTDP1 CTNNBIP1 CTSD CTSG CUL2 CUL5 CUL9 CUX1 CX3CR1 CXCL17 CXCR1 CXCR2 CXCR5 CYB561D1 CYP19A1 CYP27B1 CYP27C1 CYSTM1 CYTH3 CYYR1 DAPP1 DAXX DCAF4L1 DCLK2 DCTN2 DCUN1D2 DDAH2 DDX10 DDX51 DEFA4 DEFA6 DENND1A DENND2B DENND3 DEPDC1B DIP2C DISC1 DLC1 DLG2 DNAH10 DNAH17 DNAH3 DNAH5 DNAJB6 DNAJC10 DNAJC17 DNAJC7 DOC2B DOCK1 DOCK2 DOCK4 DOT1L DRC9 DRG1 DRGX DROSHA DSTYK DTNB DUSP29 DYM DYNC1H1 DYSF EBF1 EBF3 ECM2 EDARADD EEF1D EFNB1 EGLN1 EHMT2 EIF3A EIF3B EIF4G1 ELANE ELAVL3 ELOC EMC1 EMC8 EMSY ENC1 ENO1 ENTHD1 EP400 EPC2 EPHA2 EPN3 EPS15 EPSTI1 ERCC6 ERGIC1 ERGIC3 ERI3 ERICH1 ERLIN1 ESM1 ESYT2 EVL EXOC7 F12 F2RL2 F9 FAM110B FAM131A FAM161B FAM168A FAM180B FAM193B FAM216B FAM78A FAM9C FANCE FBRSL1 FBXO32 FBXO34 FBXO9 FCN1 FER FGD4 FGFR1 FGFR4 FHIP2B FIGNL2 FIS1 FKBP7 FLI1 FLOT1 FLT1 FLYWCH1 FNDC3B FOXK1 FOXN3 FSCN2 FYCO1 G0S2 G6PC1 GABBR1 GAK GAL3ST1 GALNS GALNT10 GALNT12 GALNT2 GARIN2 GAS7 GASK1A GATAD2B GBE1 GDPD5 GEMIN4 GET1 GFI1 GGT1 GGT6 GHRL GIMAP4 GINS3 GLRX2 GMDS GMEB2 GMPR GNA12 GNG7 GNPDA1 GNPTG GORASP2 GPD2 GPER1 GPLD1 GPR161 GPR18 GPR4 GPRC5B GPT2 GPX1 GRAMD2B GRHL2 GRK2 GSDMC GSDMD GTF2F2 GTF2IRD1 GTF3C1 GXYLT2 H6PD HDAC4 HDC HDHD5 HDLBP HDX HEPACAM2 HEYL HGD HINT1 HIPK2 HIPK3 HIVEP1 HK1 HLA-DQA2 HMGB3 HMGXB4 HNRNPUL1 HPGDS HRH1 HS3ST3B1 HSD17B12 HSD17B2 HSP90B1 HSPA4L HSPB9 HYAL2 ICA1 ICAM3 IFIT3 IFT140 IGF1R IL12RB2 IL19 IL1R1 IL1R2 IL36R IL4I1 INAVA ING5 INHBC INHBE INPP5A INPP5D INSYN2B IPO11 IQCB1 IQGAP2 ITGAE ITGB1BP1 ITGB3BP ITGB7 ITPKB ITPR2 ITPR3 ITPRIP ITSN2 JADE1 JADE3 JARID2 JAZF1 JCAD JDP2 JRK KAT2A KATNIP KCNAB2 KCNG4 KCNH7 KCNK5 KCNMA1 KCTD4 KDM1B KDM4B KIAA0513 KIAA1549 KIAA1549L KIF13A KIF24 KIF26B KIF6 KIF7 KLF11 KLF7 KLHDC10 KLHL25 KRT13 KRTAP5-9 LAPTM4A LARP4 LARS2 LASP1 LATS2 LAYN LCMT1 LCN2 LCOR LDAF1 LEF1 LETM1 LETM2 LGALSL LGR4 LHFPL5 LIMK2 LIPC LMAN2 LNPK LPCAT1 LPIN1 LPIN2 LPO LPP LRCH3 LRFN1 LRG1 LRIG1 LRMDA LRP2 LRPAP1 LRRC27 LRRC59 LRRC69 LRRC8A LRRK1 LRRN4 LTF LTK LYG2 LYRM4 LYST M1AP MAB21L3 MACF1 MACROH2A1 MAD1L1 MAML2 MAML3 MAP3K15 MAP4K4 MAP6D1 MAPK1 MAPK3 MARK2 MARK3 MAST3 MAST4 MATCAP2 MBD3 MBNL3 MCCC1 MCF2L2 MCM2 ME3 MED21 MED24 MED8 MEGF6 MEPCE MFGE8 MGAT5 MGLL MGRN1 MGST1 MIA2 MICA MICAL2 MINDY3 MINDY4 MISO1 MKKS MKS1 MLC1 MLKL MLLT1 MLNR MLST8 MMP13 MMP24 MNAT1 MORC2 MPG MRM3 MROH6 MRPL24 MRPS18B MRPS35 MS4A3 MSRA MTA1 MTDH MTFMT MUS81 MVB12B MYBBP1A MYCBP2 MYCBPAP MYH10 MYH6 MYLK2 MYO10 MYO16 MYO1A MYO1C MYO5A MYOM2 NADK NADK2 NADSYN1 NAV1 NCBP3 NCDN NCEH1 NCLN NCOR2 NDC1 NDEL1 NDOR1 NDRG1 NDUFS2 NEDD4 NEK6 NELFE NFASC NFAT5 NFATC1 NFATC2 NFIA NHERF2 NHSL1 NINJ2 NKIRAS1 NLN NLRC4 NOCT NOD2 NOTCH1 NPFF NPHP4 NQO2 NR1D2 NR1I2 NREP NRF1 NRXN1 NSMCE2 NUMA1 NUP37 NUP58 NUP62 NUP85 OCIAD1 ODAD4 ODF2 OGDH OGFR OLFM4 OLFML2A OLR1 OOEP OR2M5 OR3A2 OR4D9 OTUB2 OTUD6B OXLD1 P2RX7 P4HB PAG1 PAK1 PALM PANK1 PANK3 PANX2 PARP10 PCDH1 PCGF3 PCSK5 PCTP PCYOX1 PDE4D PDF PDGFD PDHA1 PDLIM4 PDXK PELI2 PER2 PEX14 PEX5 PFKFB3 PFKP PGBD3 PGLYRP1 PGM5 PGP PGS1 PHACTR1 PHACTR3 PHAF1 PHC2 PHF20L1 PHF21A PHGDH PHKB PHOSPHO1 PHYHD1 PI4KB PIEZO1 PIK3R5 PIP4K2B PKM PKP2 PLAA PLAUR PLBD1 PLEC PLEKHA3 PLEKHA7 PLEKHM3 PLGRKT PLIN1 PLIN4 PLPP3 PLPPR3 PLXNC1 PML PMVK PNLDC1 PNPLA2 POLE POLR2C POP1 PPP1CC PPP1R10 PPP1R18 PPP1R27 PPP2R5E PPP3CC PPP4R2 PPP5C PPP6R2 PRAM1 PRDM15 PRDM2 PRELID3A PREP PRKACA PRKAR1B PRKCD PRKCH PRKD2 PROC PROM1 PRPSAP1 PRR18 PRRC2A PRSS8 PRTN3 PSD PSEN2 PSMD1 PSME3IP1 PTBP1 PTDSS1 PTP4A2 PTPRE PTPRJ PTPRN2 PTX4 PUF60 PUM1 PWWP2A PXMP4 QDPR QRFPR QTGAL QTMAN RAB11FIP3 RAB13 RAB2A RAB3IL1 RAB40C RAB6A RAB7A RABAC1 RAI14 RALGAPA2 RAP1GAP2 RAPGEF2 RAPGEFL1 RAPSN RASA3 RASGRF1 RAVER1 RBBP5 RBBP9 RBM20 RBP1 RBP5 RBPJ RCAN1 RCC1L RCVRN RELA RETREG1 RFTN2 RFX2 RGL1 RGL4 RGS12 RGS14 RHBDL3 RIN2 RIPOR3 RNASE11 RNASE12 RNASE9 RNF14 RNF216 RNF25 ROGDI ROPN1L RORC RP1L1 RPH3AL RPL24 RPS6KA2 RPTOR RREB1 RRM2B RRP36 RSBN1 RSU1 RTN1 RTN3 RUFY1 RXRA S100A9 S100P SACS SAG SBNO2 SCAP SCARA5 SCARB1 SCD SCN8A SCNN1A SCRIB SDHAF3 SEC14L1 SEC16B SEC23A SEL1L SEMA6B SENP2 SERTAD2 SETD1A SETD1B SF1 SFRP1 SFSWAP SFT2D1 SGK2 SGMS2 SGO2 SGSM2 SH2D4B SH2D6 SH3BP1 SH3BP4 SH3BP5 SH3PXD2A SH3PXD2B SH3YL1 SHLD1 SHPRH SHROOM4 SIK3 SIPA1 SLAIN1 SLC10A1 SLC10A6 SLC16A3 SLC20A1 SLC20A2 SLC22A12 SLC22A23 SLC24A4 SLC25A1 SLC25A21 SLC25A24 SLC26A5 SLC26A8 SLC29A3 SLC2A4 SLC2A5 SLC2A9 SLC35B4 SLC36A1 SLC36A3 SLC36A4 SLC38A10 SLC45A4 SLC5A6 SLC67A2 SLC7A5 SLC8A1 SLC9A3 SLC9A8 SLC9D1 SLF1 SLX4 SMAD3 SMARCC1 SMCO3 SMCR8 SMG6 SMIM15 SMTNL1 SMTNL2 SND1 SNTG1 SNX18 SNX27 SNX29 SNX8 SOBP SOCS5 SORCS2 SORCS3 SORL1 SP2 SPATA13 SPEF2 SPG7 SPIDR SPNS2 SPRYD4 SPTBN2 SRGAP1 SRGN SSH1 SSU72 ST3GAL4 STAB2 STAM STARD6 STAU2 STC2 STIMATE STK10 STK31 STK35 STK36 STK38L STK39 STK40 STX18 SULT6B1 SYNE2 SYNGAP1 SYNPO SYNPO2 SYTL2 SZT2 TACC1 TACC2 TACC3 TACSTD2 TAF4 TANC1 TANGO6 TANK TARM1 TBC1D1 TBC1D14 TBCD TBL1XR1 TCF12 TCF19 TCN1 TEKT2 TERF2 TESC TESMIN TFDP1 TGFBR3 TGFBRAP1 TGOLN2 THUMPD2 TIGD3 TK1 TKFC TLNRD1 TMEM100 TMEM120B TMEM138 TMEM139 TMEM163 TMEM167B TMEM177 TMEM222 TMEM273 TMEM37 TMEM52B TMEM63A TMEM94 TMPRSS9 TMTC2 TNFAIP8 TNFRSF1A TNFSF13B TNPO1 TNR TNRC18 TNRC6C TNS1 TNXB TOP1MT TOP3A TP53BP2 TP53INP2 TPCN2 TPD52L2 TPM4 TPRA1 TPRG1 TPRKB TRAF2 TRAM2 TRAPPC12 TRAPPC9 TRIB3 TRIM10 TRIM26 TRIM27 TRIM39 TRIM40 TRIM66 TRIM7 TRIO TRIOBP TRMT44 TRPM6 TSBP1 TSC2 TSC22D3 TSHR TSPAN18 TSPAN3 TTC32 TTC39C TTC7B TUG1 UBA5 UBA6 UBAC2 UBASH3B UBE2H UBE2O UBE3A UBE3C UBIAD1 UBTD1 UBXN11 UHRF1 UPP2 UQCRFS1 UQCRH USH1C USP22 USP3 USP34 USP4 USP6NL VAC14 VAT1 VGLL4 VMA22 VPS13D VPS28 VPS37C VPS53 VSX1 VTI1A VWF WAC WBP1L WDFY1 WDFY3 WDR20 WDR25 WDR27 WDR33 WDR46 WDR64 WDR88 WNT4 WWOX WWP2 WWTR1 XKR5 XPO6 XXYLT1 XYLT1 YJEFN3 YPEL2 ZBTB16 ZBTB17 ZBTB20 ZBTB22 ZBTB47 ZBTB8A ZCCHC10 ZCCHC9 ZDHHC14 ZDHHC24 ZFAT ZFP92 ZGPAT ZKSCAN7 ZMIZ1 ZNF182 ZNF256 ZNF282 ZNF365 ZNF385B ZNF416 ZNF629 ZNF688 ZNF695 ZNF696 ZNF7 ZNF775 ZNF784 ZNF786 ZNF792 ZNF827 ZNHIT1 ZNRF2 ZSCAN5B ZSWIM8 ZYG11A

Column: pone.0208915.s005.xlsx-lists_to_table-Natural_Killer; pone.0208915.s004.xlsx-lists_to_table-Natural_Killer
Caption: plausible candidates for the estimation of cell-subtype methylation estimation in EWAS (see S4 and **S5**)  Complete Gene lists for robust panels.(XLSX)  Click here for additional data file
Genes (1619): AAK1 ABCA4 ABCB9 ABCG5 ABCG8 ABHD15 ABHD17A ABHD5 ABI3 ABLIM1 ABLIM2 ABTB3 ACAA2 ACAD11 ACAP3 ACBD5 ACOT7 ACR ACSBG1 ACSF3 ACTN4 ACVR1 ADAM7 ADAM8 ADAMTS10 ADAMTS17 ADAP1 ADARB2 ADCY1 ADCY7 ADCY9 ADGB ADGRA1 ADGRD1 ADGRF5 ADGRG1 ADGRL1 ADHFE1 ADRB2 AFAP1L2 AFF2 AFF3 AGAP1 AGK AGO2 AGTPBP1 AGXT2 AHDC1 AHRR AIG1 AKAP10 AKNA ALDH3B1 ALPI ALPK1 AMOTL2 AMPD3 AMPH ANK2 ANKRD11 ANKRD13B ANKRD23 ANKRD28 ANKRD44 ANKRD6 ANO7 ANP32A ANXA4 ANXA9 AOAH AOPEP AP1S3 AP2A2 AP3D1 AP4M1 AP4S1 APBA1 APBA2 APEX2 APLP2 APOBEC3H APOC4 APOM ARAP1 ARAP2 ARF1 ARHGAP10 ARHGAP12 ARHGAP25 ARHGAP26 ARHGEF10 ARHGEF10L ARHGEF12 ARHGEF19 ARHGEF3 ARHGEF6 ARHGEF9 ARID1B ARID3B ARID5A ARID5B ARK2C ARL6IP5 ARMC2 ARMH1 ARNT2 ARPC1B ASPH ATG4D ATG7 ATP10A ATP11A ATP2A1 ATP2B2 ATP4B ATP5F1A ATP8B2 ATP9A ATR ATXN1L ATXN2 AVPR2 AXIN1 B3GAT1 B3GNT2 B3GNT7 BAALC BABAM2 BAG3 BAHCC1 BAIAP2 BAIAP2L1 BANP BAZ2A BBIP1 BCAN BCAP29 BCAR1 BCAS1 BCAS3 BCAS4 BCL11B BCL2L11 BCL6B BCL7A BCOR BEND7 BGN BHLHE40 BICD1 BICDL1 BIN3 BLCAP BLM BMP3 BMP6 BOC BOK BPGM BRD1 BRD2 BRD3 BRDT BRS3 BSCL2 BSN BTBD19 BTD BTG3 BTLA C10orf105 C12orf75 C19orf38 C19orf44 C1GALT1 C1QTNF3 C1QTNF7 C1orf21 C1orf226 C1orf87 C4BPA C6orf141 C8A C9orf153 C9orf78 CA2 CA8 CABLES1 CACNA1C CADM1 CALHM1 CAMK2D CAMK2G CAMKK1 CAMKK2 CAMKMT CAMTA1 CAPN1 CAPN15 CAPN2 CAPN5 CAPSL CAPZA2 CARD10 CARNS1 CARS1 CASKIN1 CASKIN2 CASP8 CASR CASZ1 CAV1 CAVIN2 CBFA2T2 CBFA2T3 CBLL2 CBR4 CCDC12 CCDC13 CCDC172 CCDC175 CCDC42 CCDC50 CCDC57 CCDC85C CCDC88B CCDC88C CCDC92 CCKBR CCL1 CCL16 CCL4 CCL5 CCN4 CCND2 CCNG2 CCNJL CCR1 CCR2 CCR8 CCR9 CD160 CD200R1 CD247 CD248 CD300A CD4 CD44 CD7 CD81 CD84 CDC14A CDC5L CDH13 CDH17 CDH23 CDHR2 CDHR4 CDIP1 CDK10 CDKL5 CDKN2D CEACAM1 CEBPE CELF2 CELSR1 CENPO CENPP CEP19 CEP20 CFAP410 CFAP44 CFAP46 CFDP1 CFLAR CHAMP1 CHAT CHCHD6 CHD7 CHERP CHID1 CHLSN CHMP1A CHN2 CHRNA6 CHRNB1 CHST1 CHST12 CHST2 CIAO1 CIB3 CIBAR2 CIDEC CIMAP2 CKMT2 CLASP1 CLCN7 CLDN22 CLDND2 CLEC4F CLIP2 CLMN CLN3 CLN5 CLPTM1L CLRN2 CLTRN CMC1 CMKLR1 CMPK2 CMTM7 CNGA4 CNGB1 CNIH2 CNNM2 CNOT12 CNP CNTD1 CNTNAP2 COL11A2 COL18A1 COL23A1 COL28A1 COL5A1 COL6A2 COLGALT2 COLQ COQ8B COQ9 COX6A2 CPA2 CPA6 CPLANE2 CPNE7 CPSF1 CPT1A CRACD CRADD CRAMP1 CRCP CREB3L3 CREBZF CRELD1 CREM CRHBP CRIM1 CRTC3 CSF2 CSGALNACT2 CSNK1D CSNK1G2 CST7 CTAG2 CTBP1 CTBP2 CTDSP1 CTNNA1 CTSC CTSD CTTN CUEDC1 CUL1 CUX1 CUX2 CX3CR1 CXCR1 CXXC5 CYP11A1 CYP27B1 CYP3A43 CYRIA CYRIB CYTH1 CYTH3 D2HGDH DAAM1 DAB1 DACH1 DAG1 DAPK2 DAPK3 DAZAP1 DBNDD1 DCAF5 DDHD1 DDX10 DEDD2 DENND1C DENND2D DENND3 DGKD DGKQ DGKZ DHCR24 DHRS3 DHRS9 DHX15 DIAPH3 DIDO1 DIP2C DISP1 DLGAP2 DNAAF5 DNAH10 DNAH17 DNAH2 DNAH6 DNAH7 DNAI1 DNAJB14 DNAJB6 DNM3 DNMBP DOCK4 DOK2 DPEP1 DPEP2 DPF3 DRC10 DRP2 DSTYK DTHD1 DTNBP1 DTX1 DUSP10 DUSP7 DXO DYNC1H1 DYNC1I1 DYNC2I1 DYNLT1 DYNLT4 E2F3 EBF3 EBF4 ECE1 ECHDC3 ECM2 EEF1AKMT3 EEIG1 EFCAB12 EFHD2 EFNA5 EFR3A EGFLAM EHD4 EHMT1 EHMT2 EIF3B EIF3G EIF4E2 EIPR1 ELFN2 ELK1 ELK3 ELMO1 EML5 EOMES EPHB1 EPHB2 EPHB3 EPN2 EPS8L2 EPS8L3 ERGIC1 ERICH3 ERN1 ESD ETFA EVI5 EXOC2 EXPH5 F9 FAM114A1 FAM117A FAM120B FAM167A FAM167B FAM178B FAM186B FAM53B FANCA FARS2 FASLG FBLN2 FBLN7 FBN1 FBRSL1 FBXL17 FBXO22 FBXW8 FCAMR FCRL3 FCRL6 FCSK FGD3 FGD4 FGF6 FGFR3 FGGY FGR FHAD1 FHIT FKBP5 FLG2 FLI1 FLNB FLOT1 FLOT2 FLRT1 FLT4 FMN1 FMNL3 FNBP4 FNDC11 FNDC3B FNIP2 FNTA FOSL2 FOXK1 FOXN3 FOXO3 FOXP1 FRAS1 FRMD1 FRMD4A FSD1 FSIP1 FUCA1 FURIN FYCO1 FYN FZR1 GAB2 GABBR1 GABRB3 GAK GAL3ST2 GAL3ST4 GALE GALM GALNT2 GALNT3 GALNT4 GALNT9 GAMT GATAD2A GBE1 GBP5 GCSAM GET1 GET4 GFI1B GGT7 GHSR GINS4 GJC2 GLB1L2 GLCCI1 GLI1 GLIS3 GMDS GMPR GNA11 GNA12 GNA14 GNAL GNAQ GNAS GNG12 GNLY GNPTAB GOLGA1 GOSR2 GPR146 GPR152 GPR156 GPR17 GPR183 GPR25 GPR65 GPR68 GPRC5C GPX7 GRAMD2B GRAMD4 GREB1 GREM1 GRHL1 GRHL2 GRIK4 GRK5 GRK6 GRM2 GSAP GSE1 GSK3B GSTCD GTF3C1 GUK1 GXYLT1 GZMA GZMB GZMH GZMK H6PD HCFC1 HCRTR1 HDAC4 HEG1 HELZ HELZ2 HERC2 HEXA HEXD HEY1 HHEX HIP1 HIPK2 HIVEP3 HJV HLA-DQA2 HNRNPDL HOPX HOXA7 HPCAL1 HSF2BP HSPB7 HSPG2 HTR2B HTT HUWE1 ICA1L IDO1 IDO2 IER3 IFFO1 IFI16 IFI35 IFNG IFT57 IFT81 IGDCC4 IGF2R IGFBP4 IGSF3 IKZF1 IL12RB2 IL13 IL17C IL18RAP IL23R IL26 IL2RB IL36A IL4R IL6R ILRUN INF2 ING1 ING3 INPP4A INPP5A INPP5D INPP5F INTS1 INTS15 INTS6L IQCE IQCF5 IQGAP1 IQSEC1 IRF1 IRF2 IRF2BPL IRF8 ISYNA1 ITGAE ITGAM ITGAX ITGB2 ITIH1 ITPK1 ITPKB ITPR3 IVNS1ABP JADE1 JAG2 JAK1 JAML JARID2 JHY JPT1 KALRN KANK2 KATNB1 KBTBD12 KBTBD2 KCNA7 KCNH1 KCNK12 KCNK16 KCNK17 KCNMA1 KCNQ1 KCNQ2 KCNT1 KCTD10 KCTD19 KDELR2 KDM2B KDM4B KDM6B KDSR KEAP1 KIAA0040 KIAA1549L KIF22 KIFC2 KIFC3 KLF13 KLF16 KLF6 KLF7 KLHDC4 KLHL22 KLHL29 KLHL30 KLHL6 KLRB1 KLRC1 KLRD1 KLRK1 KRI1 KRT5 KRT74 KRTAP10-8 KRTAP10-9 KSR1 L3MBTL3 L3MBTL4 LAPTM5 LARP4B LASP1 LCN8 LDB2 LDLRAD2 LDLRAP1 LGALS7 LGMN LGR6 LHFPL2 LILRA2 LIM2 LIMS2 LIPH LMAN2 LMCD1 LMF1 LNX2 LOXL1 LPAR2 LPCAT1 LPIN2 LPP LRCH1 LRIG1 LRMDA LRP1 LRP11 LRP5 LRRC2 LRRC20 LRRC27 LRRC3 LRRC4 LRRC46 LRRC8D LRRN1 LRWD1 LSP1 LTBP3 LY6E LY6G5C LYAR LYN LYSMD2 LZTS1 MACF1 MACROD1 MAD1L1 MAFK MAML1 MAML2 MAML3 MAN2B2 MANBA MAP1LC3B2 MAP2K2 MAP2K3 MAP2K4 MAP3K14 MAP3K20 MAP4K2 MAP4K4 MAP7 MAPK1 MAPK10 MAPK8IP3 MAPT MARVELD2 MAS1 MAS1L MAST3 MATK MB MBD1 MBP MCC MCF2L ME3 MED12 MEF2C MEGF6 MEIS1 MELTF MEN1 MESP2 MEX3C MFAP3L MGAT1 MGAT4B MGLL MGRN1 MIB2 MICAL1 MICAL3 MIDN MLLT3 MMEL1 MMP11 MMP16 MOB3A MOV10 MPP7 MPRIP MRGPRE MRPL10 MRPS22 MRPS27 MRPS28 MS4A13 MSANTD2 MSN MTA2 MTG1 MTHFD1 MUC2 MUCL3 MUTYH MVD MXRA7 MYBL1 MYDGF MYO10 MYO16 MYO18A MYO18B MYO1B MYO1C MYO1E MYO1F MYO3B MYO7A MYO9A MYO9B MYOF MYOM1 MYOM2 MYT1L NACC1 NANP NAT9 NAV2 NCALD NCOA1 NCR1 NCR3 NDFIP1 NDUFA12 NDUFA13 NDUFV1 NECTIN1 NEDD4 NEDD9 NEK1 NEK6 NELFA NELFCD NENF NEU4 NF2 NFASC NFATC1 NFIX NGFR NHERF1 NHLRC4 NKD2 NKG7 NKTR NLRC4 NLRP7 NMNAT2 NMRAL1 NMUR1 NOS1AP NOS2 NOTCH1 NOTCH4 NOX5 NPC2 NPEPPS NPTX1 NRDC NREP NRIP3 NRROS NRXN1 NRXN2 NSD2 NSD3 NSUN3 NTHL1 NTRK1 NUAK2 NUDCD3 NUP133 NXN NXPH4 OBSCN OPN3 OR1A1 ORAI1 OSBPL3 OSBPL5 OSBPL6 OSTF1 OVOL1 P2RY11 P3H4 PACS2 PADI4 PAFAH1B3 PAG1 PAK1 PAK6 PALD1 PARD3B PARP1 PARP10 PATL2 PAX8 PBX1 PBX2 PC PCBD2 PCBP3 PCCA PCDH17 PCGF3 PCID2 PCIF1 PCNT PDAP1 PDE4B PDE4DIP PDE8A PDE9A PDGFA PDGFD PDGFRB PDK1 PDLIM2 PDLIM3 PDZK1 PDZRN3 PER3 PEX14 PFKL PFKP PGC PHF12 PHF21A PHKB PHLDB2 PHLPP1 PHPT1 PHYHD1 PICALM PIDD1 PIEZO1 PIGV PIGX PIK3C2A PIK3IP1 PIK3R1 PIM1 PIP4K2A PIP4P2 PIP5K1C PITPNM2 PKN1 PKNOX1 PLAC8 PLCH2 PLCXD2 PLD6 PLEK PLEKHA5 PLEKHA6 PLEKHF1 PLEKHG3 PLEKHO1 PLOD1 PLOD3 PLXNA1 PLXNA3 PLXND1 PNKD POC1B POFUT1 POGZ POLD2 POLG POLN POMC PPAN-P2RY11 PPARD PPFIA1 PPIE PPM1E PPM1H PPM1L PPP1R10 PPP2R5E PPP6R2 PRAM1 PRDM1 PRDM10 PRDM11 PRDM16 PRF1 PRKAG2 PRKAR1B PRKCA PRKCE PRKCH PRKCZ PRKD2 PRKG1 PRKX PRMT2IP PROCA1 PRR12 PRR15L PRR19 PRR5L PRRC2B PRRT2 PRRT3 PRSS33 PRSS38 PSAPL1 PSMD1 PTAFR PTCD2 PTCH1 PTGDR PTGER4 PTK6 PTPN14 PTPN4 PTPN6 PTPRA PTPRK PTPRN2 PUM1 PWP2 PWWP2B PXN PYGM PYHIN1 QTGAL QTMAN RAB11FIP3 RAB1B RAB35 RAB36 RAB37 RAB3GAP1 RAB6A RAB7A RABEP1 RADIL RALGDS RAP1GAP2 RAPGEF1 RAPGEF2 RARA RASA3 RASGRP2 RASL11B RASSF1 RAX2 RBM20 RBM33 RBM38 RBPMS2 RCAN3 RCBTB2 RCC2 RCN2 RCN3 RCSD1 RD3 REEP4 RELL1 REPS1 RER1 RERE RET RFC2 RFLNB RFTN1 RGMA RGS10 RGS12 RGS19 RGS3 RGS7BP RHBDD1 RHBDL3 RHOBTB1 RILP RILPL1 RIMS2 RIN3 RIPK1 RIPOR2 RNASE1 RNF141 RNF157 RNF170 RNF213 RNF216 RO60 RORA RPH3AL RPL39L RPS6KA2 RPS6KA3 RPS6KB2 RPTOR RRAS RRBP1 RRP12 RSBN1 RSPH9 RSPO4 RSPRY1 RTEL1 RTF1 RTL6 RTN4RL2 RTP5 RUBCNL RUNX2 RUNX3 RUVBL1 RYK S1PR1 S1PR3 S1PR5 SAFB SALL4 SAMD3 SAMD4A SAMD8 SAXO4 SAYSD1 SBNO2 SCFD2 SCGB2A2 SCLT1 SCT SCUBE2 SCUBE3 SDC1 SDF4 SDK2 SEC14L3 SECISBP2L SEMA4D SEMA6A SENP6 SERBP1 SERINC2 SERINC5 SERPINB8 SETD1B SETD3 SFSWAP SGMS1 SGSH SH2B3 SH2D1B SH3BP2 SH3BP5 SH3D19 SH3PXD2A SH3RF3 SH3TC1 SHANK1 SHANK2 SHISA5 SHOC1 SHOC2 SIDT1 SIK3 SINHCAF SIPA1 SIRAL2 SIRT2 SKAP1 SKI SKIDA1 SLA SLA2 SLAIN1 SLAMF1 SLAMF7 SLAMF8 SLC10A7 SLC12A7 SLC12A8 SLC13A4 SLC14A1 SLC15A4 SLC16A3 SLC16A9 SLC18A2 SLC19A1 SLC1A7 SLC22A11 SLC22A12 SLC25A20 SLC25A26 SLC28A1 SLC2A1 SLC2A4RG SLC36A3 SLC37A4 SLC38A10 SLC39A10 SLC39A11 SLC3A2 SLC43A3 SLC4A4 SLC5A9 SLC6A18 SLC7A5 SLC7A8 SLC8A1 SLC9A1 SLC9D1 SLCO2A1 SLCO4C1 SLFN12L SLIT1 SLX4 SLX9 SMAD2 SMAD3 SMAD6 SMAD7 SMARCA4 SMARCD2 SMCO4 SMG6 SMIM12 SMIM3 SMIM7 SMOX SMYD3 SNAI3 SNCG SND1 SNIP1 SNPH SNRK SNRPF SNX18 SOAT2 SOCS5 SORBS1 SORBS2 SORCS2 SORL1 SOX10 SOX13 SOX6 SPARCL1 SPATA2L SPATA31H1 SPATA45 SPATA46 SPECC1 SPEG SPIB SPIDR SPIRE2 SPMIP7 SPON2 SPOP SPRY1 SPRY2 SPSB1 SPTB SPTBN5 SRF SRFBP1 SRGAP3 SRRM2 SRSF12 SSBP3 SSBP4 SSU72 ST3GAL1 ST6GAL2 STAG1 STAM STAM2 STARD3NL STARD7 STAT4 STIM1 STIM2 STK10 STK16 STK3 STK32C STON2 STOX2 STPG1 STPG3 STPG4 STRN3 STX8 STXBP6 SUN1 SUPT3H SVIL SYCE3 SYN1 SYNE2 SYNJ2 SYNPO2L SYT12 SYT7 SYTL2 SZRD1 TAC3 TAF4 TAGAP TANC1 TARP TASOR TBC1D16 TBC1D22A TBC1D2B TBCD TBKBP1 TBL1Y TBX21 TBX4 TBXAS1 TCF3 TCF7 TCOF1 TECPR2 TENT4A TENT5C TERT TES TET2 TET3 TEX2 TFEB TG TGFBR2 TGFBR3 TGM2 THADA THAP4 THBS1 TIGD1 TIGIT TIMD4 TIPARP TIPE1 TLE1 TLE3 TLE6 TLK1 TMBIM1 TMC6 TMC7 TMCC1 TMCC2 TMEM100 TMEM101 TMEM115 TMEM120B TMEM128 TMEM132C TMEM14B TMEM14C TMEM154 TMEM170A TMEM170B TMEM184B TMEM222 TMEM266 TMEM50A TMEM63B TMPRSS3 TMPRSS6 TMTC4 TNFRSF11A TNFRSF19 TNFRSF25 TNFSF14 TNFSF15 TNFSF4 TNK2 TNNC1 TNNT3 TNRC18 TNRC6A TNS3 TOE1 TOLLIP TOP3B TOR4A TPCN1 TPCN2 TPH1 TPRA1 TPST2 TRABD TRAF4 TRAK2 TRAP1 TRAPPC9 TRARG1 TREX2 TRIB1 TRIB2 TRIM17 TRIM26 TRIM39 TRIM40 TRIM47 TRIM62 TRIM69 TRIO TRIOBP TRPM1 TRPV1 TSNARE1 TSPAN17 TSPAN18 TSPAN4 TSPEAR TTC28 TTC38 TTC39C TTLL10 TTLL9 TTYH2 TUBB1 TULP3 TULP4 TXK TXNDC2 TXNRD3 U2AF2 UBA7 UBAC2 UBE2F UBE2G1 UBE2O UBE2W UBR3 UBR4 UBXN11 UCHL1 ULK3 ULK4 UNC13A UNC93A UNC93B1 URB1 URGCP USP10 USP20 USP24 USP28 USP35 USP40 USP47 USP6NL UST UTRN UVSSA VANGL1 VARS2 VCAN VCL VGLL4 VIPR2 VKORC1 VPS13D VPS16 VPS26C VRK3 VSIR VSTM4 VWA7 WDR1 WDR37 WDR45B WDR5 WDR90 WDTC1 WHR1 WHRN WIPF1 WNK2 WNT1 WNT11 WNT7A WWC2 WWTR1 XCR1 XIRP1 XKR4 XPNPEP2 XPO1 XXYLT1 YBX3 YJEFN3 YTHDC1 ZAP70 ZBED5 ZBTB12 ZBTB16 ZBTB17 ZBTB18 ZBTB2 ZBTB35 ZBTB44 ZC3H12B ZC3H12D ZC3H18 ZC3H3 ZCCHC14 ZCCHC24 ZDHHC14 ZEB1 ZEB2 ZFAT ZFPM1 ZFTRAF1 ZFX ZFYVE21 ZFYVE28 ZMAT4 ZMIZ1 ZMYM1 ZMYND10 ZNF219 ZNF276 ZNF28 ZNF346 ZNF354B ZNF362 ZNF365 ZNF428 ZNF445 ZNF510 ZNF512B ZNF541 ZNF583 ZNF595 ZNF608 ZNF668 ZNF692 ZNF718 ZNF750 ZNF786 ZNF787 ZNF821 ZNF843 ZNF92 ZP3 ZSCAN4 ZSWIM6

Column: pone.0208915.s005.xlsx-lists_to_table-PanT; pone.0208915.s004.xlsx-lists_to_table-PanT
Caption: plausible candidates for the estimation of cell-subtype methylation estimation in EWAS (see S4 and **S5**)  Complete Gene lists for robust panels.(XLSX)  Click here for additional data file
Genes (1432): AAK1 ABCA2 ABCC1 ABCG4 ABHD14A ABHD14B ABHD15 ABHD4 ABL1 ABLIM1 ABRAXAS1 ABTB1 ABTB2 ABTB3 ACAP3 ACER3 ACOXL ACP5 ACSF3 ACSL6 ACSM6 ADAM23 ADAR ADD3 ADGRB2 ADGRG5 ADGRG6 ADM2 ADORA2A ADTRP AFAP1 AGAP3 AGFG1 AGMAT AGRN AHCYL1 AHCYL2 AHI1 AHRR AIFM2 AKAP11 AKAP13 AKNAD1 ALDH3A1 ALDH3B1 ALDOA ALOX5AP ALPK2 AMER1 AMPD2 ANK1 ANKFY1 ANKH ANKRD11 ANKRD34A ANKRD55 ANXA5 ANXA6 AOAH APBA2 APBB1 APLP2 APOL1 APOLD1 ARFGAP2 ARHGAP25 ARHGAP26 ARHGAP35 ARHGAP45 ARHGEF1 ARHGEF18 ARHGEF3 ARID1B ARID5B ARMC2 ARMC5 ARPC2 ARPP21 ARRB1 ARSB ASB1 ASB2 ASCC1 ASPSCR1 ATG10 ATG7 ATG9B ATN1 ATP10D ATP11A ATP11C ATP1B1 ATP5F1D ATP5MG ATP6V0E2 ATP6V1H ATPAF1 ATXN1 ATXN7L1 AUTS2 AVP AXIN2 B3GALT4 B3GNT6 B4GALNT3 B4GALNT4 B4GALT1 BAG3 BAHD1 BAK1 BANK1 BARD1 BARX2 BATF3 BBC3 BCAR3 BCAT1 BCL11B BCL6 BCL7A BCOR BCR BEST4 BEX3 BGLAP BIN2 BIN3 BIRC2 BLCAP BMI1 BMP1 BRCA2 BST2 BTBD19 BTBD3 BTBD7 BTBD9 BTG3 BTK C10orf105 C11orf21 C12orf57 C14orf93 C1QL4 C1QTNF2 C1orf174 C1orf21 C22orf31 C2CD2 C2CD4D C2CD5 C2orf76 C3orf52 CACHD1 CACNA1C CACNA1I CACNB3 CALCOCO2 CALD1 CAMSAP1 CAMTA1 CAPN12 CAPN3 CAPN7 CARD11 CARD8 CARMIL1 CASC3 CASQ2 CATSPERB CATSPERQ CAVIN1 CBFA2T3 CBL CBLL1 CBX2 CBX4 CBX7 CCDC102A CCDC137 CCDC146 CCDC167 CCDC186 CCDC33 CCDC42 CCDC57 CCDC6 CCDC82 CCDC88C CCL15 CCL18 CCL20 CCND3 CCNG2 CCR4 CCR8 CCR9 CCRL2 CCSAP CD109 CD19 CD22 CD226 CD244 CD27 CD28 CD300A CD300LB CD38 CD4 CD40LG CD44 CD47 CD58 CD8A CDC14A CDC42BPB CDC42EP1 CDC42EP3 CDH17 CDH23 CDK2 CDK4 CDK6 CDKN1C CELF2 CENPF CENPT CENPW CEP76 CERS2 CERS6 CFAP73 CHCHD6 CHD2 CHD3 CHD7 CHI3L2 CHMP2A CHMP4B CHMP7 CHRNE CHST11 CHST12 CHSY1 CIAO1 CIROZ CIT CLC CLCF1 CLDN1 CLDND2 CLEC16A CLEC3B CLIP2 CLIP4 CLNK CLOCK CLTC CMC2 CMIP CNIH3 CNIH4 CNKSR3 CNR2 CNTF COA8 COL19A1 COL5A1 CORO1B COX10 CPNE4 CPQ CPTP CRACR2B CREB3L1 CREB3L4 CRTAM CRTC3 CRYBB1 CRYGN CRYL1 CSF3R CSGALNACT1 CSGALNACT2 CSNK2A2 CSTPP1 CTBP1 CTDSP1 CTDSP2 CTDSPL CTHRC1 CTLA4 CTSB CTSD CTSL CUL1 CUL3 CUL9 CUX1 CUX2 CWF19L1 CX3CL1 CXCL3 CXXC5 CYB5A CYLD CYP27B1 CYP2S1 CYRIA CYSTM1 DAB2IP DALRD3 DBH DBNDD1 DCP2 DCST1 DCST2 DDAH2 DDIT4 DDR1 DDX19B DENND1C DENND5A DEPDC1B DESI2 DGKA DGKD DGKZ DGLUCY DHRS12 DHRS3 DHRS7 DHX15 DHX58 DHX8 DIP2A DIP2B DIP2C DIPK1A DIS3L DLG5 DLGAP4 DLL4 DMTN DNAH10 DNAH3 DNAI2 DNAI7 DNMT1 DNMT3A DOCK10 DOCK9 DOHH DOT1L DRAM1 DRAXIN DSCC1 DSE DTX4 DUSP16 DUSP3 DYM DYNLT1 DYRK2 E2F2 ECE1 ECHDC2 EDAR EDARADD EEIG1 EFCC1 EFHD2 EFNA1 EGLN3 EGR1 EGR2 EHD1 EHMT1 EIF2AK2 EIF2B3 EIF4G1 EIPR1 ELFN1 ELK3 ELOVL5 ELP3 EMP3 ENAM ENTHD1 ENTPD4 ENTPD8 EOGT EOMES EPC2 EPGN EPHX4 EPS15 ERBB3 ERCC4 ERI1 ERO1B ERVFRD-1 ESPN ESR1 ESYT2 ETFB ETFRF1 ETS1 ETV6 EVPLL EXD3 EXOC2 EXOC8 EXOSC4 EYA3 EZR F12 F2R F2RL3 F5 FABP5 FADS1 FAIM FAM117B FAM171A1 FAM184A FAM209A FAM53B FANCE FARP1 FASTKD5 FBH1 FBLIM1 FBLN7 FBXL14 FBXL16 FBXL17 FBXL18 FBXL5 FBXL6 FBXO36 FBXO47 FCGBP FCGRT FGD2 FGF1 FGFBP2 FGGY FGR FHIT FHOD1 FITM1 FKBP1A FKBP5 FLOT1 FLT3LG FMNL3 FOSL2 FOXK1 FOXK2 FOXN2 FOXP1 FRMD4B FTL FUT7 FXYD7 FYB1 FYCO1 FYN FZD1 G6PD GABRD GALM GALNT18 GALNT2 GALR2 GALT GAS7 GATA3 GATAD2A GATAD2B GCNT7 GFI1 GFRA3 GGA1 GHITM GHRL GIMAP5 GIMAP8 GIPC1 GJB6 GLB1L2 GLRX2 GLT1D1 GMPS GNL1 GNPDA1 GOLGA7 GPC1 GPR107 GPR108 GPR157 GPR15LG GPR162 GPR183 GPSM3 GPX5 GRAMD4 GRB10 GRK5 GRK6 GRN GRTP1 GSAP GSG1 GSTM4 GTF2H3 GTF3C5 H1-1 H2AC25 H2BC26 H3-3B H4C6 HADHA HBS1L HCAR1 HCFC1 HDAC3 HDAC4 HDAC7 HEATR4 HECA HELZ HELZ2 HERC3 HERPUD1 HES1 HGSNAT HIPK2 HIVEP2 HIVEP3 HLA-DMB HLA-DOA HLA-DPA1 HLA-DPB1 HLA-DQA1 HLA-DRA HLA-E HLCS HMGN3 HMGXB4 HOPX HORMAD2 HOXB2 HPCAL1 HPCAL4 HROB HS3ST3B1 HSD11B1 HSF2 HSH2D HVCN1 HYKK ICAM1 ICOS IDE IFFO2 IFI30 IFT122 IFT140 IFT88 IGFL2 IKBKB IKBKG IKZF1 IKZF2 IKZF3 IL10 IL15RA IL16 IL19 IL1RAP IL21 IL21R IL24 IL27 IL27RA IL6R IL6ST IL7R ILDR2 IMMT IMPACT INPP1 INPP4B INPP5A INPP5B INPP5D INPP5E INPP5F INTS6 IPCEF1 IQCN IQGAP2 IQSEC1 IRAK3 IRAK4 IRF2BPL ITGA11 ITGA2 ITGA4 ITGAM ITGAX ITGB1BP1 ITGB2 ITGB6 ITGBL1 ITM2A ITM2C ITPA ITPK1 ITPKB ITPR3 ITSN2 IVD JARID2 JAZF1 JCAD JMJD1C JMJD6 KANK2 KANSL1L KAT6A KAT6B KAT7 KCNA2 KCNA6 KCNC4 KCNJ1 KCNJ5 KCNK15 KCNK3 KCNN3 KCNQ1 KCTD2 KCTD21 KDM2B KIAA0513 KIAA0930 KIAA1217 KIF1B KIF21B KIF26B KIRREL1 KLF16 KLHDC8A KLHL2 KLHL25 KLHL29 KLHL34 KLHL42 KLLN KLRG1 KMT5B KRAS KRT33A KRT8 LAGE3 LAMB2 LARP1 LASP1 LBR LCAT LCK LCP1 LCP2 LDAH LDB3 LDLRAD4 LEF1 LFNG LGALS12 LGALS8 LIF LIMD1 LIMK1 LIMK2 LINS1 LIPT1 LITAF LMF1 LMNTD2 LMO7 LPAR5 LPAR6 LPCAT1 LRCH1 LRP6 LRRC8B LSMEM1 LST1 LTB LTC4S LTK LY6G5C LY86 LYL1 LYPD3 LYRM9 LZTFL1 MACF1 MAD1L1 MAEA MAF MAG MAL MAML2 MAN1A1 MAN1B1 MAN1C1 MAOB MAP1A MAP1LC3B2 MAP3K1 MAP3K5 MAP3K8 MAP4K4 MAPRE2 MATCAP1 MBD2 MBD4 MBNL1 MCF2L MCFD2 MCM7 MCRIP1 MCTP2 MCUB MED14 MEF2D METAP1 MFAP2 MFHAS1 MGARP MGAT1 MGAT5 MGAT5B MGLL MGME1 MGP MIA MICAL2 MID1IP1 MINPP1 MLC1 MLLT6 MMP9 MMS19 MNAT1 MOSMO MPIG6B MPRIP MREG MRM1 MRPL34 MRTFB MSH5 MSI2 MSL3 MSRA MTA1 MTCL1 MTERF2 MTIF2 MTMR11 MTUS1 MUC12 MUC17 MUC4 MVB12A MVB12B MXI1 MXRA7 MYLK MYO15B MYO18A MYO1D MYO1F MYOM2 N4BP2 N4BP2L1 N4BP3 NAB2 NAP1L4 NAP1L5 NBN NCALD NCOA5 NCOR2 NCR2 NDRG2 NDUFAF3 NDUFAF6 NDUFS5 NEDD1 NEK7 NEURL1 NEURL4 NFATC1 NFATC3 NFIA NFIC NFKB1 NFXL1 NHERF2 NHLRC3 NIBAN1 NINJ2 NINL NIPAL3 NKD1 NKG7 NLGN2 NME9 NMRK1 NNAT NOL9 NOS3 NOSIP NOTCH1 NOTCH4 NR2F6 NR4A3 NRDE2 NRROS NSMAF NT5DC2 NTN1 NUDC NUDT10 NUDT4 NUDT4B NUMA1 NUP43 OBSCN OCIAD2 OGFR OLFM2 OPN3 OPRM1 OSBPL5 OSGEPL1 OTULIN OXLD1 OXNAD1 P2RY1 P4HTM PACC1 PACS1 PAGE2B PAM PANX2 PARD3 PARD3B PARVA PARVB PARVG PATE3 PBX2 PCBP4 PCCB PCNX1 PCNX2 PDCD1 PDE2A PDE4D PDE6A PDE6G PDE7B PDE8A PDIA6 PDK2 PDS5B PDXK PDXP PDZD4 PEAK3 PEBP4 PECR PEDS1-UBE2V1 PER2 PFDN1 PFKFB3 PFN4 PGBD2 PHEX PHTF1 PI16 PIEZO1 PIGR PIK3AP1 PIM2 PIP4K2A PIP5K1C PKN1 PKP2 PLAAT3 PLAGL1 PLAT PLCL1 PLCL2 PLCXD2 PLEC PLEK PLEK2 PLEKHA1 PLEKHA2 PLEKHA6 PLEKHB1 PLEKHF1 PLEKHG5 PLEKHG7 PLEKHO2 PLK3 PLPP1 PLPP7 PLSCR3 PLXDC1 PLXNA2 PLXND1 PMCH PMEL PNKD POLR3GL POMT1 POU2F2 PPIL6 PPM1F PPP1R3E PPP1R9B PPP3CC PPP4R3A PPP6C PPT2 PRDM11 PRKAR1B PRKAR2A PRKCA PRKCB PRKCE PRKCI PRKCZ PRKDC PROCR PROSER1 PRPSAP1 PRR5 PRR5-ARHGAP8 PRRC2B PRRT2 PSMB4 PSMG2 PSTK PTCRA PTEN PTGDR PTGFRN PTHLH PTK7 PTPN22 PTPN6 PTPRA PTPRJ PTPRN2 PTPRO PTS PUM1 PUS7L PWWP2B QDPR QTMAN R3HCC1 R3HCC1L RAB11FIP1 RAB27A RAB37 RAB43 RAB4B RAB7A RAB8B RACGAP1 RAD51B RAD51D RAD54B RALGAPB RAP1A RAP1GAP2 RARA RARG RASA3 RASAL1 RASL10B RASSF1 RASSF5 RB1 RB1CC1 RBM38 RBM47 RBM5 RBMS1 RCAN3 RCSD1 REC8 RELL2 RERE RETNLB RETREG1 RGCC RGL1 RGS10 RGS12 RGS9 RHBDD1 RHBDD2 RHBDF2 RHNO1 RHOBTB1 RIC1 RIIAD1 RIN1 RIN3 RIOX1 RIPOR2 RMP64 RNASE1 RNASE2 RNASEH2B RNASET2 RNF112 RNF14 RNF157 RNF215 RNF39 RNF8 ROBO4 RORA RORC RPA3 RPS6KA1 RPS6KA2 RPTOR RRAGD RREB1 RRM2 RSF1 RTKN2 RTN2 RUNX3 RXFP4 RXRG S100A1 S100A13 S100B SACK1C SAMD4A SARAF SARDH SBNO2 SCAF4 SCARF2 SCLY SCML1 SCNN1A SCRN2 SCYL1 SDCCAG8 SDE2 SDF4 SEC14L2 SEC24C SELENOW SEMA4A SEMA4B SEMA4D SEMA7A SENP5 SENP7 SERGEF SERINC5 SERPINB1 SERPINB6 SERPINE2 SERTAD2 SET SETD3 SETDB2 SETMAR SF1 SFXN1 SGCA SGMS1 SGPP1 SGSH SH2D4A SH2D6 SH2D7 SH3GL1 SH3PXD2A SHC2 SHROOM3 SIK3 SIPA1 SIRAL2 SIRT5 SKA2 SKI SKIL SLAMF1 SLAMF7 SLC11A2 SLC12A4 SLC15A3 SLC16A11 SLC16A3 SLC16A5 SLC17A9 SLC22A23 SLC24A4 SLC25A12 SLC25A13 SLC25A17 SLC25A25 SLC25A51 SLC25A53 SLC26A11 SLC27A3 SLC29A1 SLC2A2 SLC35A2 SLC35B3 SLC35D4 SLC35E4 SLC35F3 SLC35H1 SLC38A10 SLC38A12 SLC38A5 SLC39A1 SLC39A11 SLC39A14 SLC44A4 SLC4A4 SLC52A1 SLC6A20 SLC7A4 SLC7A7 SLC7A8 SLC8A2 SLC9A1 SLC9B2 SLCO3A1 SLFN5 SLIT1 SMAD3 SMAD5 SMAD6 SMARCA4 SMARCD3 SMTN SMURF1 SMURF2 SMYD1 SND1 SNX10 SNX29 SNX31 SNX8 SNX9 SOCS2 SOCS3 SOD1 SORL1 SP3 SP4 SPATA12 SPATS2L SPDYA SPG7 SPICE1 SPIDR SPOCK2 SPPL3 SPRY4 SPSB1 SQSTM1 SREBF1 SRPK2 SSBP3 SSH1 SSH2 ST6GAL1 ST6GALNAC1 ST6GALNAC3 STAG2 STAT5A STIM1 STIM2 STK10 STK24 STOX2 STX18 STX1A STX8 SUN1 SUSD1 SUSD4 SUSD6 SVOPL SWT1 SYCP2 SYNE1 SYNGAP1 SYNPO SYP TAC3 TAGLN2 TANGO2 TAP2 TARBP1 TAS1R3 TATDN2 TBC1D4 TBK1 TBX2 TBX21 TCEA2 TCEANC TCF12 TCF20 TCF7 TCP11 TERT TESC TESPA1 TEX264 TFAP2E TFDP1 TFEB TGFB3 TGFBI TGFBR3 TGIF2 THADA THAP11 THAP4 THUMPD3 TIA1 TIE1 TIMELESS TLL2 TLR5 TLX1 TM2D3 TM7SF2 TMBIM1 TMC6 TMC8 TMCO4 TMEM127 TMEM132C TMEM169 TMEM204 TMEM234 TMEM245 TMEM250 TMEM42 TMEM62 TMEM9B TMPRSS13 TMPRSS6 TMT1A TNFAIP8 TNFRSF19 TNFRSF1B TNFRSF25 TNFRSF4 TNFSF11 TNIP3 TNNI2 TOM1L2 TOX TOX2 TPK1 TPP1 TPRG1 TPST1 TPST2 TRABD2A TRAF5 TRAPPC12 TRARG1 TRAT1 TRIB2 TRIM2 TRIM39 TRIM52 TRIO TRIT1 TRMO TRRAP TSEN2 TSGA10 TSHR TSHZ2 TSKU TSPAN1 TSPAN18 TSPAN2 TSPAN32 TSPAN4 TSPAN5 TSPYL1 TSPYL5 TTC39B TTC39C TTC7A TTC9 TTF2 TTYH3 TUT4 TUT7 TXLNA TXNDC15 UAP1L1 UBAC2 UBE2H UBE2M UBE2V1 UBE3A UBE4B UBIAD1 UBL4A UBOX5 UCKL1 UHRF1 ULK2 UMODL1 UNC13D UNK UPP1 USP19 USP22 USP35 UST UTP25 UXS1 VAV1 VGLL4 VHL VIPR2 VOPP1 VPS13B VPS13D VPS37B VPS39 VPS53 VPS9D1 VWA5B1 VWA7 VWF WASF2 WDR27 WDR7 WDR81 WDR82 WDR86 WDSUB1 WHR1 WIPF1 WIZ WNK1 WNT7A WSB2 WWOX XPA XPO6 XXYLT1 XYLT1 XYLT2 YPEL5 YWHAH ZACN ZBTB24 ZBTB38 ZBTB43 ZBTB7A ZBTB7B ZC3H3 ZC3H8 ZCCHC14 ZCCHC18 ZDHHC18 ZDHHC7 ZEB1 ZFAT ZFP36L2 ZFP41 ZFPM1 ZHX1 ZMAT3 ZMIZ1 ZMYM3 ZMYND10 ZNF275 ZNF296 ZNF407 ZNF410 ZNF446 ZNF516 ZNF562 ZNF575 ZNF589 ZNF610 ZNF652 ZNF69 ZNF70 ZNF704 ZNF787 ZNF792 ZNF827 ZNF862
